Source: Rummagene, which extracts columns of genes from supplementary tables. Genes are given as human symbols even where the study used another organism, and not in the table's order.

Genes (347): TBC1D24 CHD4 SQSTM1 FXYD6 YIPF5 DUSP26 TMEM74 KIF1A ERAP1 MED7 NFKB1 MYBL1 VCL RRAS DRAM1 RHOC KDM1A L3HYPDH VASH2 DCBLD2 NKAIN1 TMED7 CAV2 NRP1 SH3KBP1 SHFL LMNA TRIP10 SSBP3 ITPRIPL2 HLA-B AHNAK MYOF EFEMP1 CBX2 DDC CTSL PLIN3 UBASH3B IL15 ATXN7L3B PODXL2 MGAT4B NT5E THBS1 KCNC1 FZD3 CRACD BCOR PXDC1 MCF2L HEATR5B ZNF397 IL15RA HSD11B2 FCRLB MTURN TIMP1 DPYSL5 RIMS3 TGFBR2 IKBIP PRSS23 ZNF124 FAM114A1 PRUNE1 LOXL2 OPTN PDE7A RGS16 NNMT ERRFI1 GADD45B CD109 HPS3 POLD4 AMOTL2 RAPGEF5 HEPACAM2 CAST SH2D4A FNDC3B PDGFC AHNAK2 TRIP6 MVP TBC1D30 RASA1 SMAD3 UBTD1 BTG2 PAFAH1B3 PARP1 CRTAP CAPN2 NOTCH2 NMT2 NASP GCH1 IL6ST TRIM38 RMND5A ACVR2B SGMS2 MT2A EMP3 VEGFC RIMBP2 UBN2 ZBTB39 CIPC STK10 UBA7 PXN LGALS1 CREB3L4 ZCCHC3 RTN4 EPB41 PRR14L GBP3 SYN2 HLA-E FAF2 LIG3 ARPC1B NABP1 CLCF1 RCC2 PPFIA3 TSPAN17 NR3C1 MYT1 SP140L LACTB FRMD6 PUM1 USP7 ZNF74 GADD45G UPP1 GLIPR1 MET BCL7A RCOR2 ZBTB4 KBTBD8 ATP6V0E1 PROX1 SLC39A13 RIPOR1 SMDT1 AJUBA TNFRSF12A PROSER1 ETS1 POU2F1 BHLHE40 C3orf70 FHL2 PPIC ACTR3B BCAR3 DDX60 NIBAN1 FAM117B SNX21 ERBIN SHPRH LRRC8B MAPT TGFBI ZBTB33 CRIM1 BAG3 RAB11FIP4 KLHL8 NCEH1 CSRNP3 PASK STXBP5L PKM IGFBP6 SP100 JAKMIP2 SMIM8 RARS1 TRMT9B AXL EHD2 ITGB5 CHN2 HERC4 ANXA1 PTPN14 SBK1 HES6 S100A6 DERL2 CCDC177 ZBTB5 TSPAN4 FAM222A TRIM6 FOSL1 EMP1 IQGAP1 TNFRSF1A FEZ2 S100A11 TAP2 ANXA2 GPC2 REEP1 ZNF704 TBC1D2 WDR1 SLC22A4 ANKRD46 SRA1 ZNF77 JADE2 TCIRG1 RAB32 C11orf68 MSN GSDMD KCNH8 TET3 ACOT9 MYB GGCT CDK5R1 ARID1A IFIT3 GBE1 DRAP1 KDELR3 TTC1 PRXL2C PLAU CAV1 CCN1 ZNF786 WWTR1 AFAP1L1 MICA HTRA1 CD44 TM4SF1 S100A10 ADM DNMT3A SLC16A10 NMI CLK2 FAM184A LATS2 CIB1 RGS20 FGF2 KLHDC3 ANKRD13B MEX3A CCN2 SAMD9L RBMS2 ASRGL1 PLEC DDX60L PPP1R18 STRBP HDAC2 TGFB1 CUX2 BSN MARCKSL1 DKK1 ZFP36L1 TMED9 ITGA3 PDLIM2 FAS UBE2N CNTNAP2 CLIC1 SAFB P3H2 RBM43 PSMB9 ARPC2 COQ2 ANXA11 INSM1 RRAS2 ACTN1 MDFIC HRH1 IGFBP7 WNK2 PLK2 RALGAPA2 KCNH2 GPX8 ARID1B PLAUR OSMR IGSF9 SOCS7 KDM7A PHLDA1 TGM2 ELAVL4 NELL2 HACD1 COQ8A TFE3 SYT4 CD59 TNIP1 PATZ1 BEND3 ATAD2B ARSJ YPEL1 EHD1 GNG12 ZBED4 ZNF711 CAVIN1 TK2 EXT1 ADAM9 PAPSS2 ATP6V0A2 ANXA5 MBTD1 LRP10 TMEM198 SHF EPHA2 WWC2 C14orf93 MYO1C CBFA2T2 TMEM121B SLC25A43
Column: mmc3.csv--Gene_symbol

Paper: PMC8264109
